Paper: PMC10238422
Gene lists read by software from the paper's tables and supplementary files (Rummagene). Names were converted to human gene symbols, whatever the organism studied; row order is not kept.

Column: 12276_2023_968_MOESM3_ESM.xls-DEG_carcinoma_padj001_lfc1_DESe-Unnamed_1
Caption: to identify DEGs of CDC73Mut and CDC73WT compared to the normal cohort (Supplementary Table **4**)  Supplementary Table 4
Genes (1823): GINS2, SLC39A8, CRYBG1, FAM169A, ZNF750, FAM120C, GBP3, PEX5L, SLC15A2, TGFB3, PCDHB15, CYYR1, GRK3, CBX6, ZNF563, MEIS2, SLC38A6, ARSJ, MGST2, SLC16A14, TMEM65, C14orf39, PLBD1, IRF2BP2, PLEKHD1, MAP7D2, CPT1C, PCDHGB5, NDRG1, SRSF12, IL32, BICD1, FOXL2NB, TOP6BL, NFIX, FRRS1, SCN1B, TRPV6, GATAD2B, CIAPIN1, SLC18B1, EBF3, B3GALT2, LILRB1, THTPA, MAN2A1, ZNF90, PCDHB13, SLC30A4, CLIP3, NACC2, NXPH4, ICAM2, C10orf71, ASPG, INPP5J, ETS2, HYDIN, TTLL9, EIF4A3, ABCC4, HYCC1, PDGFC, SHMT1, COPZ2, GRK4, WDR74, KCNA3, FREM1, PAPPA, CAP2, SRXN1, PCDH15, FANCF, VEGFC, H2AC20, GSTP1, ASTN2, ST8SIA5, NSG1, CERS2, KLRC1, DHRS11, FOXL2, ARHGAP29, PERP, PAIP2B, CCT2, LUZP2, CFAP54, CLMN, TCF4, RELB, TXNDC16, MITF, ETNPPL, CDH3, CIDEB, AMHR2, SDE2, MANEAL, SIDT1, PRMT7, FZD8, LAMA2, LRRC8E, SPI1, ERV3-1, CLUH, ARHGEF19, MEGF8, EEIG1, NECAB2, COL15A1, MORN3, ADAMTSL2, SUGCT, UTY, ALPK1, PPP4C, ARMH4, TMEM63B, ZSCAN32, ITPR1, LRRFIP2, ROBO2, TMEM187, GPLD1, ADCY4, AP1S1, NTNG2, HOMEZ, NRIP1, PFKP, TTC21A, EGFLAM, KIAA0825, GAB1, HSPA4L, CMPK2, TFAP2C, DOCK10, HPCAL4, DHCR24, RGL1, LOXL3, ADIPOR1, GRAMD2B, MCC, ERVFRD-1, CHST4, PRDX2, CIMAP3, CCL2, BEND5, ACSS2, CEMIP, METTL25, ENTREP1, AMOTL2, FRY, MSRB2, EFEMP2, WDR26, LILRA2, CIBAR1, DNM1, LINGO2, OGN, TTLL11, CFAP46, DRC3, EEF2, KRT7, DHRS2, ZNF174, CFAP43, ANKAR, TSPAN17, ITGA2B, FKBP7, ZNF106, OAT, IL3RA, NOL10, RPRM, CHPT1, LGALS9, IL1R1, CACNA1I, ADORA1, SLC71A2, FLRT3, CNTFR, BDH1, CFAP92, SMAGP, IGFBP4, RABL3, RBP7, DPP4, VPS9D1, NME9, HTR2A, PPP1R13L, GNE, AZIN1, DNALI1, FHIP1A, MAP3K21, PDE7B, GLYAT, CEP19, EPB41L4B, CDIPT, MORN5, ABCA3, ATXN1, TEAD2, PCDHGB4, FPR3, DYNC2H1, TMC5, REEP2, LCA5L, SPINT1, SLC25A5, TMTC4, ITGB8, SYNGR3, CILP, MRPL44, KLHL35, GNAL, SLC44A3, PLK3, HLA-A, LGR4, TPD52L2, CPLX1, SLC26A5, CTSD, NR3C2, LRRC4C, SEC14L2, SLC41A2, CHML, EIF2S2, AGMAT, ID1, TSPOAP1, IGSF9B, ADAM23, THAP11, TBXA2R, LRRN2, CCN4, PLK2, ZDHHC1, ERBB3, USP6NL, CCM2, ZNF76, BCKDK, PDZD4, UST, BBS7, PDGFRL, RELL1, SGCG, TMTC1, RRAGD, RAB11FIP4, PROM2, GAD1, ABCC3, ZNF117, SIL1, CLEC3B, MAP1B, JAM2, THSD1, H2BC4, CHGA, TMEM232, GSTA4, DOP1B, ARHGEF37, ATXN2L, DLEC1, PHC1, PLD4, SLC37A1, SEMA3B, ANKRD53, CAPRIN1, CCDC69, SNTA1, KLC3, SLC29A1, AGPS, ENO1, DSC2, GSTM3, HCK, CRTAC1, SLC35E4, ZNF536, KLHL13, GSN, LDLR, FAXC, LSM4, CFAP47, LXN, JPH1, S100A10, CYP27A1, KLHL14, JMJD1C, CNRIP1, IQCH, IRF4, FNDC5, GPC4, TPI1, CUBN, NXN, HOXA3, SLC6A6, TMEM171, TUFM, MDGA1, TRAK2, TM6SF1, SPTB, EFCAB6, CSPG5, CNIH3, UCHL1, ZNF418, NUDT7, HCN4, SLC34A2, MTG2, PALM2AKAP2, ITPKB, SULF2, SIAE, DRC10, ABHD17C, NEDD9, RERE, B9D1, FAM227A, DCUN1D2, PIP4K2A, CASKIN1, AKR1C3, ASAP1, ZNF551, CCDC184, EYA2, MZT2A, TUBD1, LRRC34, PRTFDC1, CAPS2, PCDHGA5, SLC35F2, PRKD3, HIVEP1, CADM1, URB2, SELENOV, SLC35F5, LRCH1, TMEM38A, ACOT13, CA2, SH3KBP1, NET1, TFB2M, EDA2R, NOP56, NPAS3, PEBP4, C6orf132, DDX60, ZNF43, PLB1, GPAT3, ZMYND12, SNX33, BSDC1, ACSL4, NCKAP5, TGFBR3, CCDC110, SLC25A12, MRC2, ANXA6, IFT57, PAK1IP1, FOS, GPC1, TNFRSF12A, BCL2L1, CCND1, NMNAT1, UTRN, ZC3H18, C1QTNF1, SLC4A2, PDZD8, YBX3, CDK14, HCCS, SCUBE1, NECAB3, RETREG1, MCEE, DUSP16, ADCY9, ALDH3B2, GRB7, KLB, P4HA2, ZNF273, GCM2, VWA5A, MROH8, LRRC73, ZNF443, FLI1, RBP4, ZNF66, CRIM1, PTER, NEURL1B, TAF4, TRPV2, CCM2L, DDX28, SLCO3A1, DZIP1, DNAI3, SULT1A1, CD34, CIPC, ATP23, MMEL1, ENPP5, GABBR1, SPAG8, SLC2A4, KREMEN1, GPRIN3, CTSC, VCL, GRTP1, SAA1, PLXNB2, PGM5, FGF13, BLVRB, EVI5L, ADAMTS3, EVPLL, PDE1A, ABCA9, KIF27, ICA1, AGRN, SLC25A22, PLEKHA4, HEBP1, SLITRK4, PTCH2, ANKRD44, MTUS1, PRKAA2, NAA15, FOXN2, GFPT2, PIK3CD, TUBA1A, OGDH, COL23A1, MSRA, SYTL2, BDH2, CCDC74A, CABLES1, NRCAM, UBL4A, KCNJ5, SPART, WT1, VSTM4, PCDHGA1, KCTD14, RDH13, GALNT10, B3GNT9, EHD3, SNTB2, IRAK1, KHDRBS3, TTC29, TMEM67, AGL, TECTA, GBGT1, TMEM106A, GPR19, TLL2, SLC26A7, GPR135, IGDCC4, PXK, EFHC2, BCL2, NFASC, SEPTIN4, KCNC1, PRCP, CREG1, IRAK4, TBC1D4, NLN, GNG12, ATAD3C, CADM4, CDC42EP4, KDM5D, DTX1, GALNT16, SELP, LAPTM4B, KAZN, TTPA, DHODH, C4orf33, EPHB4, PTDSS1, TMEM150C, PDZD7, PIP4P2, TNK2, IGFBP7, C12orf43, FRRS1L, CYP46A1, MFSD6L, GPR162, EPB41L5, DRC2, TMEM192, PNP, CASTOR2, FBXO6, GABPB2, NDUFA9, NEK3, MT2A, SRBD1, PHTF1, GAS2, NCS1, TTLL5, PTPRS, ENTPD3, MYCT1, DNASE1L3, LBH, EMP3, CSGALNACT1, CHCHD5, SLC7A6, C8orf34, SPSB1, ATG4D, AGBL4, LYST, SUCNR1, TFPI, MCF2L2, BEND3, MEI1, ERLIN1, ZNF518B, STAT6, LIPC, ZNF714, PLA2G15, COL7A1, ECM2, ZNF519, SLC12A5, RXYLT1, NQO2, TCOF1, ANTXR2, PPIC, ATP6V1C1, ARHGAP31, RHBDF2, WWOX, PTPN11, DCAF12L2, PRKAR2B, ZNF391, MTMR11, GALNT9, MBOAT7, SMARCD1, S100A6, BMPER, TIMP2, ADGRG6, LIAT1, IL4R, PDHA1, TMEM143, ADIPOQ, ESYT1, MYO10, GGA2, IFT70A, EFCAB12, SYNE2, TMEM121, PGM1, MAML2, ALDH1L1, TRMT61A, VANGL1, MRC1, CORO1C, METTL27, ODAD4, FADS3, STXBP6, ETNK1, NOMO2, TMEM45B, QSOX2, KLC2, PDP2, GRID2IP, VIPR1, SLC26A1, PCDHGA12, MAGI2, LAMB2, AGAP2, METAP1D, NUDT8, RASA3, MRPS26, L3MBTL3, RTL9, RHOD, CFAP69, FOCAD, FERMT1, MAPK10, WDR19, CACNA1H, FSIP1, RCAN2, THNSL1, INHBE, LHFPL6, RAE1, MAGEH1, WHRN, CEMIP2, RCOR2, VSIG2, COL4A6, PARD6B, CCND2, PPFIA3, TRAM1L1, RNF125, TF, ALDH3A1, CDH1, VIM, ATG10, KCNAB2, ZSWIM5, TOMM40, ZNF630, LRP1B, EPS8, ATP6V1G2, PDZRN4, RNASEL, C3orf70, APOBEC3H, POFUT1, TMEM200B, ARRDC3, PDE8A, PBLD, DGKE, GFAP, LNX1, ITM2B, BOC, PALMD, APBB2, CCDC126, FABP6, GPAM, RPRD1B, NSUN7, PLEKHG6, CD226, THEM6, RITA1, DRAM1, ESM1, TINF2, WDR17, BCL3, SOX6, SLC2A12, RAB7B, GALNT5, CBFB, ABHD11, ZNF440, CKB, ADGRL4, AMMECR1, DPYD, KCTD17, BCL10, SHE, ESYT3, RAI14, CFAP300, MDK, CDK5, BICDL1, FLT4, CYCS, BIN1, GTF2IRD1, PPP2R5A, SGK1, GADL1, SLC25A43, NHLRC2, SIX4, CDKL2, KLF4, SLC35G2, PCDHGA9, NEK7, PRR5L, MICALL1, CNTN4, EMC8, TGFB1I1, ABCA7, GPRASP1, FGD1, PCOLCE, ACTR3, PMP22, PIM2, DCDC1, CHMP1B, BEND7, RBM24, TDRKH, OSMR, CMTR1, ADIRF, MPV17L2, ST6GALNAC3, CCDC30, DHX37, CNTNAP2, CCDC122, GLIS2, FBLN5, HEBP2, MBOAT2, PLS1, MAP3K15, INPP5D, TBX22, UGT3A1, RAI2, CDH11, SLFN5, NDRG4, DTNB, OSCP1, TIGD4, ACAD8, WTIP, GJA1, DENND4B, SLC37A4, PLIN4, GPR157, TRMT10A, HEATR1, TMEM74B, EML1, TSNAXIP1, HSPD1, ANKRD11, IQCK, WIPI1, MED16, IDH2, ACAD11, SLC16A9, DDHD1, MSI1, CYP2U1, DDX27, P2RX7, HEY2, SHISA2, ICA1L, NUDT3, GIPC1, ADGRA2, SPATA7, M1AP, BMP7, ECM1, VAV3, PCDHGA3, PLSCR4, BTC, REPS2, TPK1, PCDHGA2, NUCB1, MMP2, ACSM1, BBIP1, KIF6, BAG3, CYBB, RNF213, MAPRE1, ADAMTS5, TRAF4, MATN2, ABCA8, NMB, STAMBPL1, NIP7, ADCY3, SMOX, FASN, OAS1, NKAIN4, STK10, CYB5D1, ITGB2, TMEM72, HSD3B1, SHMT2, CCDC181, EPM2A, EVPL, ABHD3, KIF7, TSPAN12, TRAF7, PDLIM1, B3GALNT1, SLC2A10, TLL1, SPINK4, BACE2, NCDN, FAM171B, CELSR1, DEPTOR, SLC4A3, RAN, NAPEPLD, DNAI1, DLG2, SMIM10, NAP1L4, TMEM132A, CNTN6, UGDH, GXYLT1, NALCN, ALDH1L2, ZNF433, MIEF1, SYNE3, TUBA4A, CYB5A, DMBT1, CAPN1, PCSK9, RBKS, PCSK5, STK33, IRAK1BP1, DYSF, NIPSNAP3B, DIRAS2, RSPH9, SOX12, DDA1, APOD, DENND2B, AGTRAP, PIERCE2, CCDC148, RPS4Y1, PDE4A, LUZP1, RAB6D, DECR1, ARMC6, PRELID3B, CPNE8, ARAP2, SHISA8, GLT8D2, WDR55, ADTRP, F2RL1, KIAA1328, PAG1, TLR7, TTC12, TCEAL3, TTYH2, SYCP2, APLP1, CEP162, MISP3, NOLC1, GMNN, MYCBP2, TM4SF5, BNIP3, GSTM4, RCN3, STARD13, ST6GALNAC2, KY, S1PR2, RYR3, JAG1, AK8, PRKAR1A, FGF9, ANKDD1A, TMEM37, FRYL, STX3, LGALS3, SAMD10, CNGA1, SACS, RABGGTA, PCDHB16, GLRX, ARHGAP26, PLEKHA6, HSP90AB1, TRANK1, ANKRD29, ACOX2, PPP1R14C, EXO1, GNAZ, SLIT3, NLRP5, DNAH9, HSD11B2, PLEKHJ1, SCPEP1, DHRS3, DIRAS1, CHN1, DDAH2, CFB, RASSF5, SGSM1, BAZ2B, F7, AP1M1, MAFG, ABCE1, TPGS2, TMOD2, SDC1, IGSF8, CD55, TMBIM1, ZNF518A, EMP2, THAP12, THAP10, SLC39A2, SLC26A2, MYO1H, HOXB6, TGM2, CCDC40, SH3RF2, CTBP2, PPHLN1, ENPEP, DCHS1, GULP1, STIP1, RADX, SEMA6B, ADCY1, CES1, TUBB8, FAM13A, PITPNM2, GAL3ST1, EML6, B4GAT1, PIK3C2G, PLCB3, B4GALT5, PPARG, IL17RE, LMO7, DNAJB9, VEPH1, CSRP2, PRKCG, DLL1, CMYA5, MCM2, YBX1, EMID1, EVA1B, DCC, TGIF2, CERT1, EDARADD, CCL8, ANKRD31, HTR1F, LYPD1, FAM184A, C19orf25, TM4SF1, ANK2, TOMM34, MS4A4E, STX19, TMEM266, RGPD8, KAZALD1, BAAT, FAM107A, MYC, GDA, HFE, ODAM, MTSS2, ADAMTS6, PPIL6, NFIA, ZNF664, NCALD, UACA, AHI1, CYP1B1, OAZ3, C1orf21, N4BP2L1, BAMBI, SERPINH1, CLIP2, C1QC, PCDHGB6, GPER1, RB1, SLC46A3, FBP2, ENPP1, ZDHHC14, HFM1, RUNX1T1, THRB, NOTUM, SPATA6, PTPRE, IGSF9, CDYL2, OXGR1, PPP2R2A, LRRC43, CA11, REXO5, EMCN, KRT8, ZBTB24, EEF1A2, RSPH4A, LURAP1, FAM117B, EDNRA, BYSL, POPDC3, SLC7A1, MYO3B, E2F5, PCDHGC5, ATXN7L2, IQSEC3, NACC1, RNF44, INF2, ZC3H8, LDLRAD4, LASP1, CPEB3, TMEM108, HSPA12B, LOXL4, TMEM234, LIMA1, PRKCE, IFT80, DRC11, CPED1, SNX18, RSPO4, CARMIL2, PPP1R21, ATP2A2, ATP2B2, ZMAT1, ATP8A2, IQCN, ZYX, CACNB2, EFNA5, LMBRD2, NOX5, NRG3, DNAAF1, GALNT17, RTL8B, PRMT9, MAP7, MT3, IKZF2, AURKB, PCYT2, OCLN, ARHGAP24, TENT5A, CPNE2, ZNF618, SRCIN1, TSPEAR, DDAH1, MORN4, GBP2, GNAI2, SLC4A11, MR1, DNAI4, CHST11, FAS, GARNL3, ADK, PNMT, EIF2B3, SHB, AK7, ADAMTSL3, TBX1, SERPING1, IFT88, GIMAP7, PVR, ZCWPW1, PXYLP1, YWHAG, TMEM41B, CSRNP3, NRK, COL24A1, PLPP1, MLXIPL, SIAH1, CRYZ, DPT, APOB, BPHL, FNDC10, SH2D4A, RBM47, PLIN1, HYOU1, TMEM117, ZEB2, TTR, ZNF503, ATOSA, CACNB4, CBX3, LTBP4, CTSH, NT5M, PAX9, LRRK1, PAM, DCAF16, TXNL4B, PPP2R2C, SLC16A3, BAIAP2L1, PITPNM3, BSN, UBE2L6, ZNF682, ALDH8A1, ZNF823, SOX4, ANKRD6, CDIP1, STEAP4, TBL3, MANBA, INPP5B, JPT2, OLFM2, RAVER2, USP2, PLAGL1, TMEM139, ECH1, PREX2, MAPT, RAD51C, SBF1, NUCB2, HSPA8, CCN1, PKDCC, SAMD12, NPHP3, GCNT2, RAB27A, LAMA5, SCML1, DYNC1LI2, TOMM20, NECTIN1, RCC1, ZC2HC1C, NRN1, DNAJB6, TESK2, UBFD1, CFAP418, POU6F1, SDK1, CPQ, ARHGEF4, MLPH, RSL1D1, SPPL2A, CDV3, ASXL3, ELK3, MPC1, PTS, TCTN1, WASHC3, SNRPN, REEP3, COQ8A, ADAMTS10, STS, ANXA9, CTBS, TBCEL, STAT5B, SLC26A4, ATF7IP2, CHD5, TMLHE, S100A11, CPEB2, PRKX, IFT74, RNMT, SHLD3, METTL24, USP9Y, TLE3, ZFP69, SYDE2, OR7A5, HOMER3, SLC48A1, TEAD1, CFAP58, FER1L5, ABCC1, SWAP70, ATP1A1, PIM3, STARD9, EPB41L2, ASB2, PPP1R1A, TACC3, GBP4, ETS1, ACTG1, TLR5, ANKRD22, SGMS1, APOBEC3F, FRAS1, MAP6, CACNA2D3, MAP4, CCNA1, RSPH1, CDK20, FBLN7, ENG, RAP1GAP2, ZNF385A, TPPP2, FIGN, SH3BGRL, APMAP, NFKBIZ, DDB2, NPHP1, CPB1, KCNJ3, PRKN, ARHGEF9, ALX3, IRAK3, COBL, F13A1, NOVA1, UCP2, KLHDC8B, HKDC1, KCNJ12, NDRG2, PKD1L3, DHX38, AASDHPPT, DNAAF11, OGFOD1, CAMK2D, BAK1, PDLIM4, XDH, EIF4E3, SH3PXD2B, ZNF514, GALNT2, TBC1D2, ECSIT, DIPK1A, KLHL3, ARAP3, CARD11, DAB2, ART5, CC2D2A, FAM107B, SUSD4, LARGE1, ZNF442, DSEL, AKAP6, SIGLEC7, WNT5A, ZNF85, LMLN, TGFB1, TMEM74, ITGA9, VAV1, GNL3, LRRC39, COLQ, CHRNA4, REPS1, TBKBP1, PLPP3, CCSER1, FCHSD1, CAPN8, SYNGR1, ITGB5, ALG14, GPR35, GUCY1A1, DMGDH, ACSL3, CA12, KIF12, SYT12, SLC7A4, RASSF1, UBQLN4, SYNPO, IGF2R, PLCD1, ADRB1, DNAH6, KLF3, HIPK3, PYCR1, DYRK3, ZNF486, TET1, TRAPPC4, ADCYAP1R1, SAXO2, POLI, PRDM16, HGD, ELAPOR1, BEX2, DRC9, SMPDL3B, RHOBTB1, WDR91, EPHA5, CD8B, ARL6, CPA6, POU2AF2, HNF1B, ITGA2, DEDD2, CARMIL1, CCT3, CHRNB1, CCDC160, TNRC6C, ERBB2, RRP15, SSPN, FGD6, LDLRAD3, CLCNKA, MCTP2, ACTMAP, DNAI7, PABPC5, RELL2, CDKN2A, TMEM130, CYBRD1, METTL26, EHBP1, SERPINI1, TRIM11, TEK, SPARC, ASAP2, SLFN11, GFRA1, IFT22, GNA14, SELL, TOMM40L, ABI3BP, PLOD3, PLXNA3, BCOR, RNF128, N4BP1, GOLGA8R, TIMP4, PIH1D2, DDX6, CCDC146, JUP, CLIC6, MREG, CNOT1, RPS6KA1, SOCS2, DDX19A, MORN2, RAB36, SLC25A27, SLC9C2, ACOT11, PYGL, DIPK1B, SFTPD, PDE10A, ST8SIA1, AXDND1, RAB38, NMNAT3, BNC1, TMEM26, PMFBP1, TTI1, RNASE1, UQCRFS1, PRICKLE1, PTPN3, QKI, H2BC18, HYI, CCDC191, PODXL2, STEAP2, MAP1S, RIN2, DENND2A, MACROD1, CDK18, L3MBTL4, ZNF879, SQOR, MDFIC, RFX3, COL4A5, MYO5A, GLUD2, PON3, MOCOS, LMO2, HMOX1, KIF24, PSAP, PCNA, PRR15, ICAM3, SLC16A2, NRXN3, HIP1R, SLC60A1, LAMB1, DSE, BBS9, SPAG6, FLNB, IL36R, MGAT4A, PLTP, IGSF11, SRR, PSMB8, B4GALT3, ZCCHC3, VDR, NUBP2, JPH4, TRAPPC3L, ZNF660, SIRT1, SIRAL2, TMEM53, SLC16A11, NPHS1, H2AC25, EGR1, ILDR2, FAM227B, NID1, GALK1, TMEM59L, AHNAK2, GRIK5, TRAP1, EARS2, RAP2A, ELP1, BAIAP2L2, LRP3, TAF9B, PCBP3, CYP39A1, CFAP210, SLC6A1, GCH1, ADH1B, KCNJ13, SLCO5A1, BRSK1, FRMD3, BCR, PPM1J, CATSPERT, EPM2AIP1, GTPBP4, RASEF, RCCD1, EPRS1, EEF1AKMT1, PIGA, NUCKS1, MEI4, SCN3A, S1PR1, SFXN4, SCLT1, STXBP5, FBXL13, TMEM144, FMO2, TM4SF18, RIMS1, AASS, PLA2G4A, KEL, WNK3, ZNF281, ZNF324B, MTERF2, ITIH5, ARL6IP1, DNM3, TRPM3, SLC2A9, ZDHHC13, CPNE1, KATNAL2, GPC6, GRHL2, COX7A1, ZNF704, SLC7A7, AKAP19, SRGN, SMG9, CFAP221, SEMA3F, SLC7A6OS, GOT2, KCNJ2, SLC16A13, FAM13C, RAMP1, NME5, CRHBP, TTLL7, KYAT3, APP, LARP6, ACTN4, DHRSX, CFAP251, RAB6C, H4C3, LMCD1, ESF1, UTP20, CA9, ARMCX4, CALU, ID2, WDR1, AAK1, CAV1, PRRG4, GLYR1, DAPK2, IDUA, NIPAL2, VPS33A, IDI2, CALCRL, ERG, LDB2, FILIP1, FAM47E, OSBPL3, CDNF, NAV3, IL20RA, SPAG1, SH2D6, TNFSF10, C1RL, STARD10, TFAP2A, RASSF9, PMM2, SLC9A3, ARHGEF26, NUP43, ST3GAL1, ZNF525, CLTRN, CGNL1, NOVA2, LPAR5, GDF15, CPXM1, COQ8B, N4BP3, RDH10, SSR4, TCIM, DOK4, TBC1D8B, MIA2, CCDC62, PLA2G4F, EBF1, NAALADL2, DLL3, HMCES, BAIAP2, PDLIM2, ZNF597, MBOAT1, MSMO1, IFT27, USP10, MSANTD4, SDC3, MANF, CIAO2B, GPR155, GMIP, LEMD1, LLGL2, PHGDH, TMEM116, KLHDC7B, SCN4B, TLE2, UNC79, CHRM3, TMEM229A, TPD52L1, PIEZO1, AP2S1, CTTNBP2, TIPIN, CEP112, PECAM1, RAPGEF4, PDPR, MDH1B, TTC8, LRRC52, CIP2A, BTBD3, LRRC49, ECRG4, ZNF214, FAM114A1, KIF21A, IQUB, NAAA, ZFYVE27, RAB3A, PRUNE2, SLC39A14, NR4A2, LGMN, CXCL10, MATCAP2, HMGCS2, JAZF1, APBA1, RBBP8NL, AHNAK, KIF1A, DEAF1, CDKN1A, RXFP1, KL, FSCN1, RABL2A, CRADD, ZNF483, CFAP77, HADH, RAB40C, CCDC171, TMEM8B, STN1, GLDN, CYSLTR1, FASTKD4, DCTN1, SYNE1, DACH1, MBLAC2, CADPS2, RSPH3, MRPL28, SLC16A10, ST13, CAB39L, CARHSP1

Column: 12276_2023_968_MOESM2_ESM.xls-DEG_carcinoma_padj001_lfc1_DESe-Unnamed_1
Caption: A **2**  Supplementary Table 2
Genes (1115): TMEM130, MEI1, TMEM253, CIPC, TTLL9, ANKRD30B, CD4, EPB41L1, ZSCAN32, CST6, SMCO3, ZNF433, TNFSF15, ERCC6L, ZCWPW1, SLC2A4, EML1, DROSHA, CNOT12, CIP2A, LPCAT1, EMILIN1, MOCOS, LXN, TET1, ARHGAP11A, SULT1A1, CEP112, KRT8, ATP10D, ZNF597, PSMF1, LRRC75B, URB2, TOMM34, ODF2L, NUDT8, AASS, HMOX1, CNTN6, KY, ACADS, YWHAH, FAM81B, PYROXD2, STXBP6, SLC6A1, ARHGAP29, XK, AMHR2, LASP1, ZNF217, EFEMP2, CEMIP, SPATA7, ASF1B, PLSCR2, HSD17B14, MCTP2, IQCK, AKR1C1, EHD1, CXCL16, SLC7A6OS, ACVR1C, DOK6, PACRG, SUGCT, CPAMD8, SLC26A1, TFEC, CERCAM, GLIS2, NIP7, NUCB2, KNTC1, RSPO3, MAML2, CCDC148, OLFML2B, MYO6, CHI3L1, NEIL1, OAZ3, IL4, PGAM1, OVOL1, DZIP1, MYO5A, TMEM184A, VWA7, NACC1, SAXO2, ITGA2B, ARFGAP1, SLC38A2, CAND2, COL6A6, FAM47E, INPP1, ANGPTL4, CASTOR2, MRAS, ASB11, ABCA13, PDE11A, ADAMTS10, FZD7, TCEAL6, SLC16A2, PDE1B, ALDH3B2, TGIF1, TNC, DMRT2, BMERB1, IGFBP3, CDK14, PAX9, SYTL2, DIXDC1, NMRK1, GRPR, VWA5B1, ZNF774, BTG3, CNOT6, FERMT1, MAPK10, NDUFA9, PIP4P2, TRIM13, SUCO, GAB2, SCUBE2, TRPM2, RNFT1, FILIP1, GULP1, SGK1, GTSE1, CFAP299, TPI1, NDUFA2, CDYL2, PRSS12, SYAP1, C22orf23, FAM13A, EPRS1, SLC52A2, PDP2, TIPARP, CENPF, SCN9A, TRIM11, PSD3, MAGI1, KRT19, CHN1, EFS, AKAP19, ZNF281, ZMIZ1, SMAD9, COL1A2, FGD6, GCNT2, VASH2, LMCD1, SUMF2, RND2, NOMO2, DMBT1, ESYT3, DCAF16, ADGRG6, ATXN2L, JAG1, PLSCR1, FAT2, TPO, CEP170, ABCA3, SCRIB, NUAK2, AGRN, CCN4, FBP1, FASTKD5, FBP2, IFT88, ZMYND15, HEY1, CACNB4, CXCL11, AMOTL2, TMEM81, CDK5R1, UNC5B, KCNJ12, PLCB3, NEK2, PPP1R16B, PAWR, ENPP5, KRCC1, RSPH1, RIBC2, EPHA2, TMEM143, BEND7, RAB40C, CFAP92, PIEZO1, ANG, TESK2, MDFI, EBPL, CFAP210, MICAL2, CCNF, EML6, UCHL1, ATP2A2, MYO3B, MERTK, PGAM2, ITGB3, S100A10, SAMD10, AGBL2, SINHCAF, ARHGAP28, ZBBX, FAM227B, PGK1, ALPK1, RCOR2, SAMD15, EIF4E3, ANKRD6, GSTA4, BCL2L1, CEP126, NFE2L3, TCTN1, UHMK1, NDRG2, STIP1, SCO2, PBX3, HMCES, HYI, MITF, MIDN, TRAF4, SYNE1, NXPE3, SNX33, PHF11, MARCHF3, SPMIP4, PDZRN4, LTF, FRMD5, PDLIM1, DNAH9, GSG1L, OR7C1, EPB41L3, GPR32, CFAP47, LRIG3, FBLN5, BMP4, SLC1A3, TYRO3, COL3A1, ANGPT2, TMEM52, EPB41L4B, CYP1B1, ELOB, GRAMD1C, CAPN2, SLC39A8, EEF1A2, SLC27A2, SCN3A, MND1, VIPR1, AHSP, TSKU, C1QTNF9, GDI1, GALE, BTBD3, LILRB4, ARMH1, BLCAP, MDFIC, WASF1, SOX17, DEDD2, DUSP6, FAS, SAMD12, CHRM2, RASL11A, ARHGAP44, SLC16A14, CENPP, MYO5C, FSCN1, EDA2R, ZNF680, GRIN2C, MCRIP2, TDRKH, CCNG2, ADTRP, C7orf57, DLEC1, STARD10, HSPA8, BOP1, DDB2, ODAD4, SERPINB1, JUP, ALPK3, COMMD8, MTURN, WIPI1, ERBB3, LRRC4, RBBP8NL, RBM11, KLK1, EFCAB12, ANLN, NSUN7, RNPS1, SLC7A6, PKM, ENO4, VSIG2, OSGIN1, MAP3K15, KIF20A, AK9, SDHA, SPAG8, CHEK2, MELK, ZDHHC14, SLC17A8, BCL3, LDAF1, BAIAP3, TRAP1, TRAM1L1, SPART, SHMT2, SACK1D, SPAG1, TIMP2, CAB39L, TFB2M, AJUBA, NAALADL2, WDR62, IQUB, SPG7, ASB16, ZKSCAN2, ADAM28, GDPD4, MTSS1, FAM89A, SMS, IGSF22, SYNDIG1, EPS8L1, CFAP44, PRKCA, CYB5R2, MSR1, CIAO2B, MBOAT1, WDR64, LLGL2, KCNA3, SLC47A1, PBK, BAG3, SQOR, ACOT7, EMP2, ZNF707, ARFGEF2, DDX28, DRC11, FAM107A, TMEM163, RRM2, ZNF486, HSP90AB1, TRIP13, HFM1, VASN, TTC12, TMOD1, PRXL2A, FRAS1, STAP2, ZNF878, SLC35F2, M1AP, MDH1B, DNAH6, RBBP8, POLR3D, PEA15, SLC38A8, NRP1, B4GALT5, EMC10, DCDC1, TELO2, H2AC20, AHCY, NRK, KANSL1L, GTF3C1, TRAF7, SPARCL1, RCAN2, ZNF540, HIVEP3, CBFB, SERPINI1, NUTF2, RGS22, IGSF9B, DNAJB9, KLHDC1, NMU, CCDC181, SLC16A9, PRKD3, PIGB, NLE1, APOBEC3B, OSCP1, BTC, SHISA2, SEMA3F, BSPRY, BIN1, CPQ, MT3, GLRX, TTYH2, RNF180, VTCN1, ITPR1, INTU, AHI1, PXK, PID1, ARMC2, TBX15, EEF2, CAMKK1, WT1, BGN, STARD13, GBP4, FAM229B, DPY19L2, NTPCR, KCTD13, DYNC1LI2, CSMD3, MAMDC4, C1QTNF1, METTL25, NOLC1, CCNJL, PIN1, LYST, DIPK1A, LMLN, OGFR, ESPL1, ANXA9, QKI, PAG1, CEP162, PLA2G15, NOL4L, HPS1, IL4I1, PIERCE2, ARHGEF40, MPPED2, LPAR5, LRRC73, TMEM26, KIF24, GALNT2, SNED1, IL1R1, ASAP1, EFHD2, TRAF3IP2, DCTN1, TINF2, ANKRD22, MYH10, DDAH1, TBXT, TANGO6, EFHC2, C5, RABL3, ABCB1, C22orf31, NME9, RETREG1, MED16, TMSB4X, SLC39A14, MMEL1, ZNF208, ADRA2C, RET, TEX26, SLC16A6, ECRG4, LAPTM4B, ANKAR, ZNF43, MCIDAS, NALCN, SERPINE2, RGMA, ALAD, CCDC69, MREG, SCN4B, WDR31, USP10, LOXL2, TNNI3, SERPINH1, DEF8, TBC1D1, OGFOD1, E2F5, PLAGL1, SPPL2A, KREMEN1, KCTD12, GABPB2, HCN2, C1QC, C8orf34, NOP56, RD3L, NUBP2, COBL, AP1S2, KIF14, NEK11, APOBEC3C, FCGR3A, TYMS, MUC15, HS3ST3B1, MOK, EMC8, LGI1, TK2, TMEM54, RND3, REPS2, BEX5, MMP15, KLF8, IDNK, TBL3, TTC21A, ARSA, TMEM67, NXPH4, OR7A5, DSG2, DAPK2, MTPN, SDHAF4, CASR, MDK, MEX3B, FHL1, PPP4C, FANCA, FNDC10, CAV1, DDR1, MYH8, IFITM2, PKN3, ARMC5, GAB1, PRTG, DEPTOR, CLUL1, ERV3-1, NAPEPLD, N4BP2L1, TMTC4, BYSL, CYGB, MEIS2, CCDC184, ZNF430, ATCAY, VIP, ACTG1, LRRN2, HPD, FNDC1, EIF2B3, RASEF, ARHGAP4, EMID1, TPD52L2, MYRFL, UTRN, TLR5, H1-4, DNAH11, DNAAF11, CDKL2, HOXA1, DMRTA1, DNAAF4, SEMA6B, EBI3, GAS2L3, ATOH8, RXRA, IGSF11, PCNA, COLQ, UBE2S, DEGS1, NFIL3, HFE, CPM, OAS1, PRR15, DNAI7, BRCA2, ZNF681, CARMIL1, SLAMF7, BEND5, PKNOX2, NPAS2, ABCC6, PABPC5, NECTIN2, SHF, CFAP95, KIAA1191, SLC6A17, KIAA1328, CELSR1, AAK1, ZNF214, DSP, PLK2, CHML, CXCL9, CDCA5, EPHA1, PRELID2, PRICKLE1, STK33, CIBAR1, PPP1R21, P2RY1, CD109, BRD7, VCF2, SHISA6, APP, CFAP418, C1QL2, L3MBTL4, CMTR1, MORN3, DOCK4, TIAM1, POLQ, WNK3, PABPC4L, DIAPH1, WLS, LRCH1, LCA5L, PLBD1, MADD, DYNC2H1, NPHP3, SYNE2, ERICH2, C10orf71, VWA2, HDGFL3, ASPG, PLOD3, SH3BP4, STOX2, CDNF, ICA1L, METTL1, NEK5, HSPA9, GPC1, GPAM, GAREM2, ACTMAP, CFAP58, IFT122, WDR93, ATP4B, TENM3, HDHD3, CLCN7, LMTK1, NHSL3, DYNLRB2, TBC1D4, ADAMTS3, RAB20, GALNT7, TGFA, PDIA5, EFCAB6, PRKCE, FANK1, WDFY2, PIGA, TLL2, OAS3, ZMYND12, VDAC1, FER1L5, C1QB, RNF144A, TMEM107, CTSH, KRTCAP3, CCDC191, NSUN5, SLC46A3, MCM4, TMEM255A, IFT70A, ZSWIM5, MBNL3, RGS6, RCSD1, ZNF69, KIF4A, SHB, CCT6A, GALNT12, ABCA2, MORN5, ITGAX, TMEM208, KCND3, TUFM, NDRG4, TMEM116, LNX1, SRGAP1, DHRS7, COMT, NCKIPSD, USP44, JAK3, KIF26B, CRYL1, SATB1, GPRC5B, ZNF598, MYH9, TMC5, RHOB, C3orf70, NET1, MGAT4B, CATIP, DUSP15, GPR135, THRB, ZC3H18, SOX12, LDHA, SIPA1L1, ZNF396, IDH3B, CPLANE2, ZNF117, HTRA1, ADIRF, DRC3, KIF6, NID1, TC2N, ITM2A, PLIN2, FGF9, DPYD, APBA1, MAP3K13, FLG, MVP, NUGGC, PLAC9, GMPR, LBH, TUBB2A, SPAG5, NPHP1, TOMM40, MYC, FASTKD4, STS, DGKG, NRIP3, SLC38A6, CPE, NRXN2, NDNF, LRRC43, RGS9, MLPH, APBB2, CFAP43, ZNF442, KCNAB2, SPAM1, DPCD, SLC26A5, PHYHD1, PIM2, KL, PHLDA1, CDH1, SLC25A37, CTSD, GPRASP1, AHNAK2, RAB26, TCOF1, EIF3CL, ZNF626, IL20RA, DAB2, VPS16, FOLH1, LCP1, IDH2, TMEM266, ACY3, NOCT, MATCAP2, ME3, ATF7IP2, LGALS3, RAN, ANKDD1A, STXBP5, S100A11, GALNT17, CDON, ASGR1, SPTB, LRRN1, MORN2, ADK, SPTAN1, ADGRG1, SLCO5A1, MPP7, CCDC74A, FAM86B2, TPX2, DAXX, SPARC, PCSK5, GGA2, ZNF646, ARHGEF19, TMEM144, SMAD6, PTPN13, TACC3, ARL15, RBP1, SLC26A7, ZNF514, CFAP251, ZFP36L1, DYNC1I1, MAFG, GNE, INF2, PIK3C2G, DNAH7, PARD6B, MBOAT2, SLC25A22, DAB1, ESYT1, NFIA, DUOXA1, FHOD3, KATNIP, CHRNA4, SPA17, EDC4, ENO1, FGD4, CLIC5, BUB1B, IGDCC3, GREM2, GRB2, GRHL1, CCDC30, HSPD1, GFRA1, GRHL2, MYCT1, DNALI1, PPIL6, MAN2A1, SLC25A30, DDX3Y, CFAP221, SEMA6A, STN1, DEUP1, HYDIN, SNX18, PLEK2, SGO2, AK7, EARS2, FCER1G, PHB1, PLA2G4F, CBX3, CYP39A1, NHSL2, BEND3, COG6, UBN1, SLC7A7, SULF1, CDC6, SH3KBP1, EPS8, CAP2, CORO1C, EEF1E1, GCLM, CIMIP6, CAMK1, GIPC1, TRABD2B, TMEM150C, STX19, SLC35F3, CLHC1, ZNF704, CA4, MTUS1, DOK3, RAD51C, ADORA1, FRAT1, PITHD1, MRPL28, SERPIND1, ETNPPL, FLT4, AZIN1, C2, MATN2, PACSIN2, GPR65, VDR, PPP2R3A, ZNF90, ZNF354C, BICDL2, NCDN, DRC12, CLEC2L, CIAPIN1, TRMT61A, C1QTNF7, FAM13C, SH3RF3, ELF1, PROM2, FRS2, LYPD6B, TENT5B, ENTREP1, THBS1, DIRAS2, TRIM61, STOX1, BHMT2, CRISPLD2, IKZF2, SPATS2L, EHD3, PEX5L, TSNAXIP1, NDC80, UPK3A, ALDH2, REXO5, NDP, LRRFIP2, MFSD6L, ACAD11, CST3, EXOSC5, APOH, CKB, PEBP4, PELO, CNNM2, AMDHD2, SHCBP1, ACOXL, SLC1A5, KCNN1, ZSCAN23, CFAP46, KCNE3, ERICH5, EMCN, TECR, FOXM1, GNAL, AGBL4, PAIP2B, BMP8A, RFX1, H1-10, DENND2C, BBS12, RPS2, ZNF385A, DNAI4, DUOX1, ST3GAL2, TSPAN6, CCNA1, COL6A3, ST3GAL4, PLK1, PTPRD, MYO19, SEMA3B, RAB19, GPAT3, SYNGR3, SLC37A2, TRPM7, RGL1, GALNT16, ARRDC3, TEKT2, ADPRHL1, NT5DC3, MYO18B, ZNF66, ACOX2, ANKRD11, GALNT5, OPN3, PIH1D2, MBLAC2, SLC29A1, YWHAG, PLXNB2, NLGN4X, AACS, DLG3, GOT2
